Paper: PMC6910697
Source: Rummagene, which extracts columns of genes from supplementary tables. Genes are given as human symbols even where the study used another organism, and not in the table's order.

Column: pone.0226425.s002.docx-0-TET2_BOD1L1
Caption: upregulated or downregulated for each comparison group, consult supplementary tables 1 through 5 (S1, **S2**)  Significantly downregulated immune-related gene symbols* for elderly patients based on comparison group 2 (p<0.01, log2fc < (-1)).(DOCX)  Click here for additional data file
Genes (194): ABHD5, AK3, ANGPT1, ANKRD44, APC, ARHGAP18, ARRDC3, ATP7A, ATRX, ATXN7, BDP1, BMP2K, BRCC3, BRD10, BTBD7, C4orf33, CBL, CCDC125, CCDC18, CCDC186, CCDC88A, CDC14B, CDC27, CDC40, CDK14, CDK5R1, CEP350, CEP63, CHD2, CHMP5, CHPT1, CINP, CLEC4A, CLIP1, CLK4, CPEB2, CPPED1, CPSF2, CPSF6, CRIPT, CSNK1G3, CWC27, DCAF10, DCUN1D1, DDX17, DENND1B, DENR, DHX9, DIP2B, DNAJC3, DOCK11, EEA1, EGLN1, EHMT1, EIF3F, ESCO1, EVI5, EXOSC3, FBXL20, G2E3, GAB1, GALNT7, GKAP1, GON4L, H1-2, H2BC9, H3C6, H4C8, HBS1L, HECTD1, HINT3, HMGCR, IL1A, INO80D, INSC, IPMK, IQGAP1, IRAK3, IRF2BP2, ITCH, ITGA6, JADE1, KDM6A, KLHL28, KMT2C, KRAS, KRCC1, LAMP2, LARS1, LIN7A, LPGAT1, LPIN2, LPXN, LRRN3, LTN1, MAN2A1, MAP7, MCTP1, MED13L, MIER1, MIS18BP1, MLLT3, MOB1A, MPZL2, MTFMT, MYLIP, MYO5A, NAA15, NBN, NDUFS1, NEK1, NFAT5, NFYB, NIPBL, NPHP3, NPL, NUP58, NXPE3, OSBPL8, PDCD2, PHF3, PIP4P2, PLCL1, PNISR, POLI, POLR1F, PPIB, PPP3R1, PRDM2, PRR14L, PRRC2C, PSME4, PTPRC, RAB33B, RAB39B, RAMAC, RANBP2, RAPGEF6, RBM33, RCBTB1, REL, REPS2, RNASEL, RPAP3, RSBN1L, RSF1, SAMD9L, SATB1, SEC22C, SECISBP2L, SENP6, SETD2, SF3B1, SH3BGRL2, SIKE1, SLC30A1, SLC35A3, SLC8A1, SLX4IP, SMC3, SMC5, SMCHD1, SNX16, SOS1, SP100, SPEN, SRPK2, ST3GAL6, STRBP, STXBP5, STYX, TBC1D1, THAP6, THUMPD3, TNRC6B, TPR, TRMT1L, USP1, USP25, WASL, WLS, WNK1, YIPF4, YTHDC2, ZBED6, ZBTB20, ZFR, ZMYM5, ZNF148, ZNF184, ZNF268, ZNF397, ZNF451, ZNF800

Column: pone.0226425.s001.docx-0-MIS18BP1
Caption: were upregulated or downregulated for each comparison group, consult supplementary tables 1 through 5 (**S1**)  Significantly downregulated immune-related gene symbols* for elderly patients based on comparison group 1 (p<0.01, log2fc < (-1)).No named genes were found to be significantly upregulated in elderly patients in this group (p<0.01, log2fc > (1)).(DOCX)  Click here for additional data file
Genes (53): AGPS, BANK1, BLNK, BNIP3, BRCC3, C5orf24, CCDC88A, CCT2, CDC27, CDCA7L, CEP97, CERS6, CLEC5A, CLK4, CMTR2, COG6, CTSZ, EEA1, EGR1, FCRL2, HAUS6, HBS1L, HELB, HINT3, HSPD1, IQGAP1, ITCH, ITGB1, KRIT1, LRRN3, LTN1, MAP7, MS4A1, MTHFD2L, MYO5A, NEDD1, NFYB, NXPE3, OGFOD3, PHAX, PRR14L, RAB30, SEC22C, SIKE1, SLC30A1, SMC3, STRBP, SUGT1, TBC1D1, THAP6, TMEM263, TRAPPC13, ZBTB20

Column: pone.0226425.s005.docx-0-RSAD2
Caption: each comparison group, consult supplementary tables 1 through 5 (S1, S2, S3, S4 and **S5**)  Significantly upregulated immune-related gene symbols* for elderly patients based on comparison group 3 (p<0.01, log2fc > (1)).*The full name of each gene symbol can be found on gene databases online, such as at www.genecards.org or https://www.ncbi.nlm.nih.gov/gene/.(DOCX)  Click here for additional data file
Genes (12): C20orf203, CBARP, CC2D2B, DISC1, DOCK4, EDA, FUT6, MAP3K12, NKX1-1, PLIN5, SOD3, STAT1

Column: pone.0226425.s004.docx-1-TMTC1
Caption: downregulated for each comparison group, consult supplementary tables 1 through 5 (S1, S2, S3, **S4**)  Significantly upregulated immune-related gene symbols* for elderly patients based on comparison group 2 (p<0.01, log2fc > (1)).(DOCX)  Click here for additional data file
Genes (42): ACVR1B, AP2A1, ARFGAP1, ARFGAP2, CDK14, CDK16, CDKN1C, CHD3, COL6A2, CORO7, DCAF15, EHBP1L1, ELMO2, FURIN, GBF1, GPR132, GSDMD, GYPC, HMOX1, JUND, KLF16, LRRC25, METRNL, MOSPD3, PFKL, PHF1, PTGDS, RAB29, RANGAP1, RHBDD2, RHBDF2, RXRB, SPON2, SRRM2, SSH1, SZRD1, TBCB, TPP1, TRIB1, TRPV2, TTYH3, VARS1

Column: pone.0226425.s003.docx-0-RETN
Caption: or downregulated for each comparison group, consult supplementary tables 1 through 5 (S1, S2, **S3**)  Significantly downregulated immune-related gene symbols* for elderly patients based on comparison group 3 (p<0.01, log2fc < (-1)).(DOCX)  Click here for additional data file
Genes (236): ABCC10, ABRAXAS2, ACTB, ADGRG3, ADORA2B, AGA, AGPS, ALYREF, ANKRD55, ANXA1, ANXA5, AP2S1, ARGLU1, ATOX1, ATP9B, BABAM1, BANK1, BAX, BLNK, BPI, BPNT1, BST2, BTBD3, C11orf71, CA4, CAPN3, CCND3, CCT2, CCT3, CD200, CD24, CDC37, CDCA7L, CEACAM8, CEP97, CERS6, CES1, CFL1, CHCHD5, CHCHD7, CHML, CHTOP, CLEC5A, CLPTM1L, CMAS, CMTM4, CMTR2, CNPY2, COA3, COG6, COMMD10, COPZ1, CORO2A, COX8A, CRLS1, CSTF2T, CTSZ, CYBB, DDOST, DDX39A, DHCR7, DNAJC5, DPP3, DSTN, DYNC1I2, DYNLT2B, EGR1, EGR2, ELMO2, FAM20A, FBXO3, FCAR, FCN1, FCRL1, FCRL2, FGD3, FHIP1B, FOSB, FOXK1, GGH, GIMAP1, GNS, GPX1, HDDC3, HIPK2, HLA-DRA, HNRNPM, HP, HSP90AB1, HYCC1, HYOU1, ID2, IDH3A, IER2, ILF3, KBTBD6, KDELR1, KDELR2, KLF4, KMO, KRIT1, LAMC1, LARP4, LARS1, LDLR, LGALS1, LILRA3, LILRA5, LSS, LYZ, MAD1L1, MAPKAP1, MAVS, MCFD2, MMP9, MPDU1, MRPL42, MRPL43, MRPS28, MS4A1, MS4A4A, MSH2, MT1X, MTHFD2L, MYOF, NAGK, NDUFAF6, NDUFS7, NELFB, NIPSNAP3A, NMT1, OGT, ORMDL2, P2RX5, P4HB, PAIP1, PDHA1, PDIA6, PECR, PFDN2, PFDN5, PI4KA, PLA2G4A, POLE4, POLR2L, POP5, PSAT1, PSMB1, PSMD2, PSMD3, PSME3, PTPN22, PTX3, RABEP2, RANBP9, RBM6, RETREG3, RNF14, RNF7, RPE, RPL18, RPL8, RPS16, SAMHD1, SAT2, SCAND1, SDHC, SEC61A1, SELENOW, SERPINB2, SFPQ, SIAE, SIKE1, SIRAL1, SLC25A40, SLC25A6, SLC30A1, SLC35B4, SLC38A6, SLC75A1, SLC9D1, SMARCA2, SMIM7, SNAP23, SNX17, SPTLC2, SQLE, SRD5A1, SRSF1, SS18, STING1, SUCLA2, SUGT1, SULT1A1, TBCK, TCAIM, TCF4, TCL1A, TFCP2, TGOLN2, THBS1, TIMM17A, TLNRD1, TM2D1, TM9SF4, TMEM14B, TMEM256, TMEM87B, TMOD3, TMPO, TMX1, TOR1AIP1, TP53I3, TRAPPC13, TRMT1L, TRMT6, TSPAN3, UBE3C, UBE4B, UEVLD, UFC1, UPF3A, UROD, UXS1, VAMP4, VPS45, VSTM1, WDR11, XPOT, YBX1, YIF1B, YTHDC2, YWHAG, ZNF780A, ZSWIM7, ZUP1
